Source: Rummagene, which extracts columns of genes from supplementary tables. Genes are given as human symbols even where the study used another organism, and not in the table's order.

Genes (9): CACNA1C CACNA1D CACNA2D1 CACNA2D2 KCNA1 KCNA2 KCNA4 KCNAB2 KCND2
Column: fnmol-17-1404884.nxml-TABLE_2-Gene_name

Genes (10): CACNA1A CACNA1E CACNA1G CACNA1H KCND3 SCN1A SCN2A SCN3A SCN8A SCN9A
Column: fnmol-17-1404884.nxml-TABLE_3-Gene_Name

Genes (8): CACNA1E CACNA1G CACNA1H SCN1A SCN2A SCN3A SCN8A SCN9A
Column: fnmol-17-1404884.nxml-TABLE_3-Channel_type

Paper: PMC11381416
